Source: Rummagene, which extracts columns of genes from supplementary tables. Genes are given as human symbols even where the study used another organism, and not in the table's order.

Genes (13): ZDHHC15, ZDHHC17, ZDHHC18, ZDHHC19, ZDHHC2, ZDHHC20, ZDHHC21, ZDHHC3, ZDHHC5, ZDHHC6, ZDHHC7, ZDHHC8, ZDHHC9
Column: viruses-14-00531.nxml--Primer
Caption: as the delta-delta threshold cycle (ΔΔCT). Primers used in this study are listed in **Table 3**  Real-time primers usedDHHC1DHHC2DHHC3DHHC4DHHC5DHHC6DHHC7DHHC8DHHC9DHHC11DHHC12DHHC13DHHC14DHHC15DHHC16DHHC17DHHC18DHHC19DHHC20DHHC21DHHC22DHHC23DHHC24SARS-CoV-2 N

Paper: PMC8950683
